Gene lists read by software from the paper's tables and supplementary files (Rummagene). Names were converted to human gene symbols, whatever the organism studied; row order is not kept.

Genes (53): PRKCI, CLDN3, TJP2, CLDN14, ZYX, CLDN11, FLNA, CGN, CADM1, CLDN18, CLDN12, EMP1, F11R, CXADR, CLDN1, CLDN17, ANGPTL4, CLDN4, CLDN25, FLNC, SEZ6, CLDN23, SYMPK, TJP3, CLDN8, SEZ6L, MAGI3, OCLN, JUP, CLDN19, TJP1, MARVELD3, MAGI2, FLNB, CLDN7, CLDN2, CLDN5, CLDN15, CLDN10, MARVELD2, CLDN22, PRKD3, ANGPTL6, CLDN9, CLDN16, GIPC1, CLDN6, JAM2, CLDN20, CLDN24, PRKCZ, JAM3, MAGI1
Column: 41598_2024_76526_MOESM2_ESM.xlsx-List_targets-Unnamed_1

Genes (68): SYMPK, CLDN3, PRKCI, CLDN12, SLC2A7, CLDN23, GJA3, SLC2A1, CLDN18, ZYX, SLC2A8, CLDN2, JAM3, FOXJ1, KRT16, CLDN11, INSR, HPRT1, MARVELD3, CADM1, MAGI1, FLNA, SEZ6L, CLDN10, CLDN15, GJB4, PRKCZ, CLDN19, CLDN1, SLC2A9, CLDN5, CLDN7, F11R, SLC2A5, SLC2A10, FLNB, CLDN6, EMP1, MAGI2, SLC2A6, SLC2A4, GIPC1, SEZ6, SOX7, JUP, CLDN4, CLDN14, MAGI3, CLDN20, OCLN, CLDN8, CLDN9, TJP1, ANGPTL6, TJP3, CLDN24, CGN, CXADR, TJP2, ANGPTL4, GJB2, CLDN16, JAM2, MARVELD2, FLNC, CFTR, SLC2A3, GJB5
Column: 41598_2024_76526_MOESM2_ESM.xlsx-WTHGvsWTNG-WT_High_Glucose_vs_WT_Normal_Glucose; 41598_2024_76526_MOESM2_ESM.xlsx-WTHGvsWTNG-Unnamed_17; 41598_2024_76526_MOESM2_ESM.xlsx-CFHGvsCFNG-CF_High_Glucose_vs_CF_Normal_Glucose; 41598_2024_76526_MOESM2_ESM.xlsx-CFHGvsCFNG-Unnamed_18; 41598_2024_76526_MOESM2_ESM.xlsx-CFHGvsWTHG-CF_High_Glucose_vs_WT_High_Glucose; and 1 more

Genes (67): CLDN8, CLDN12, CLDN6, CLDN9, TJP3, CGN, GJA3, SEZ6, SLC2A1, CLDN1, SLC2A5, JUP, CADM1, MAGI3, CLDN23, ZYX, PRKCI, CLDN11, FLNA, CLDN10, CLDN19, MARVELD2, GJB5, CFTR, GJB2, F11R, GIPC1, MAGI2, KRT16, MARVELD3, CLDN15, GJB4, CLDN3, JAM2, CLDN14, CXADR, CLDN4, MAGI1, SLC2A3, CLDN24, JAM3, SLC2A8, FLNB, SLC2A10, SLC2A9, SLC2A6, CLDN2, EMP1, CLDN18, SYMPK, OCLN, SOX7, TJP2, FLNC, PRKCZ, SLC2A7, ANGPTL4, HPRT1, CLDN20, CLDN7, CLDN5, ANGPTL6, INSR, FOXJ1, CLDN16, TJP1, SLC2A4
Column: 41598_2024_76526_MOESM2_ESM.xlsx-CFNGvsWTNG-CF_Normal_Glucose_vs_WT_Normal_Glucose; 41598_2024_76526_MOESM2_ESM.xlsx-CFNGvsWTNG-Unnamed_18

Genes (17): KISS1R, DHPS, TLR7, TXNIP, SGK1, NPIPA7, IL24, NCF2, NLRP10, PI3, VIT, OLFM4, TNFSF10, ARRDC4, TAFA3, CLEC7A, SGPP2
Column: 41598_2024_76526_MOESM3_ESM.xlsx-WTHGvsWTNG-Differentially_expressed_genes; 41598_2024_76526_MOESM3_ESM.xlsx-WTHGvsWTNG-Unnamed_17

Genes (18): TXNIP, RORA, PPP1R1B, NOG, PLIN2, SYT3, ZG16, ENKUR, BHLHE41, PAG1, KISS1R, SERPINA3, FAM78A, IDO1, LRRC4B, ROR2, ARRDC4, HK2
Column: 41598_2024_76526_MOESM3_ESM.xlsx-CFHGvsCFNG-Differentially_expressed_genes; 41598_2024_76526_MOESM3_ESM.xlsx-CFHGvsCFNG-Unnamed_18

Genes (729): GPRC5B, CRACDL, MARCO, LETM2, NFASC, HMCN1, FUT9, A2ML1, BEX2, SRPX2, FOXQ1, BST1, BNIP5, POU5F1, ADRA2A, ZNF69, SLC39A2, KRT6A, HEG1, MSRA, TSPAN12, GPRC5C, LRIG1, THY1, ALDH1A1, GBP6, TRIM9, GOLGA7B, PTX3, STK26, PNCK, PLA2G4F, PSD3, CNTN5, TMEM178B, NFATC1, PPP2R2B, SLC7A11, CHRM1, GTF2E2, DHRS9, INPP5D, TMPRSS2, THEMIS2, SHOX, MRGPRX2, PPP1R1C, FKBP7, GPR85, AMDHD1, LRRC63, KIF12, CCRL2, LEPROTL1, IP6K3, FBLL1, ADAMTS14, ENTREP2, SLPI, RFLNB, DDHD2, CCL2, DUSP8, EFR3B, SLC39A8, FGFR1, KL, LARGE2, ZNF442, ZDHHC11, PCDHB8, HLA-DPA1, TNFSF18, PCDHB7, RUMY2, KRT14, EEIG2, MAGEE1, LYPD2, GLDC, KIF1A, NKX2-6, IDO1, PARM1, CTAGE15, ZNF682, DPEP2, ZBP1, ADGRB1, APCDD1, VDAC3, SERPINB9, ZNF85, MEST, TREM1, SLA, SLC1A1, PLA2G4A, ZNF334, SCEL, ICA1, CES4A, STPG4, CDH2, SLC37A2, TRPV6, TFPI2, LRRC4, ZNF493, SLC22A10, CDCA2, GLOD5, SERP2, GGT1, ZNF44, WFDC13, ZNF135, P3H3, KRT34, PTPRG, ADD2, COL5A2, SLC7A2, PLCH1, SMPDL3A, TNFRSF19, ZNF883, LPAR1, PCDHB16, OXTR, TFF1, AFF3, MTMR7, WNT16, FDFT1, CARMIL2, HLA-G, SCG3, MAK16, SEMA3D, BDKRB1, ATP11C, RASAL1, SLC2A5, NMU, TMPRSS11E, ZNF443, EVA1A, B4GALNT2, TNFSF10, TAS2R5, CACNG6, GPR78, PIR, GLI1, SELENOV, DTX4, RAET1E, MACROD2, GSR, DAAM2, IGFL1, PGF, RARRES1, PPP1R1B, ERLIN2, REEP4, LIN28B, MMP16, TMEM117, TNFSF13, MMP19, ACSS1, CLN8, CGREF1, BEND6, ZNF658, ABCC8, PCDHGB3, ZNF704, TWIST1, ALOX5AP, TMEM198, INTS6L, ZFP92, LAMC3, FEZ1, DPP6, TRIM58, XKR6, DAW1, PKHD1, GALNT11, EFNA5, PRRX2, FMO4, ZNF665, PROM1, KCNJ6, PCLO, LAPTM5, SRMS, WNT5B, MYO5B, KCNK3, MUC20, AKR1B15, PODXL2, NES, WNT5A, FBN2, PPBP, SIGLEC6, MGAT3, FYB1, PTGS1, ZNF90, SFRP5, FAM162B, ESR2, ZNF467, AARD, LGALS9B, SLC30A2, POFUT3, HSD17B2, NACAD, STXBP6, WFDC3, SLC47A1, ZNF677, WNK3, S100P, PGBD5, KRABD1, SIX2, ALOX5, ZDHHC19, SLC47A2, SERPINA10, TMTC2, VGLL2, BAG4, EHF, ZNF703, BDKRB2, NFE2, RTL8B, APOD, ZFP28, DKK1, GPR55, SLC20A2, ZNF608, CFB, OSBPL6, RAET1G, ZNF439, BMP4, LCP1, TBX3, PRICKLE2, SLC13A3, SUSD2, HHEX, CEMIP, CLDN23, MYPN, CHADL, SLC6A8, ARL11, FSBP, ZNF71, CA12, NIBAN1, PRIMA1, SMAD6, MESP2, ZNF253, BMP2, MSX2, IFITM1, PRPH, PIWIL4, COL5A3, GPM6A, WNT11, MXRA5, TMX4, PMEPA1, VEPH1, PLEKHB1, FAM3B, ZNF43, PDZD2, CFAP91, FAM174B, SHOX2, FLT4, PINX1, LANCL3, CPZ, KEL, KLF8, ME3, JAG1, TMEM130, GCK, FUZ, SEC14L4, CD53, PLAG1, DLG2, AJAP1, IL36G, KCNG1, PALD1, CIB4, OAS2, MEIS3, IFI44L, DAB2, KLK7, KCNMB4, MAN1A1, TMC3, AIM2, EDN2, DDIT4L, ZSCAN18, DIO2, CALHM5, SEMA3G, SLC7A8, PLA2G2F, TSHZ3, CGNL1, POU4F1, ZIK1, EVA1C, HAS3, PTPRN2, CA9, NKD2, ZNF878, EMP2, COMP, SYK, IL2RG, ZFR2, POMK, SCN4B, ZNF66, FLI1, IGSF11, SLC7A14, LAYN, MMP17, TBC1D9, AZGP1, SP9, FOXP1, LPL, ATG9B, CCDC27, ATP8B3, CYP2C8, CLCA2, NECTIN3, FNDC5, FGR, ADAM28, LY75, DCHS1, FBN3, ZFP42, FOXN3, AVPR1A, ARHGEF26, PEG10, SLC12A8, TMEM200A, LGR6, ABO, CHI3L2, HPDL, SLIT2, MMP2, GINS4, TGFB2, COL12A1, INTS9, DPYSL3, STEAP3, KCNF1, TM2D2, ACTC1, ABCC6, PDIA2, CYRIA, CLCN1, SLC9A2, TSPAN5, SEMA5B, SERPINA5, ACSL5, PCDHB9, DUSP9, CLU, MCF2L, ANO2, RGS16, HEPHL1, PADI3, ZNF470, COL22A1, ZNF772, CYP11A1, PDIA4, SLC2A9, RP1L1, PRDX2, FOXA3, KLHDC7A, CAMK4, VSTM1, ATP7B, ZNF583, MMP28, ZNF582, FAM167A, CYGB, MARK1, NKX3-1, FOXI1, DACT1, ZNF578, ADAM33, SLC16A7, ZFHX4, PLEKHH2, PRAG1, ADAMTS15, VWA5B1, KLHL29, EMB, PCDHB5, XG, GNAO1, PIK3C2G, ASB18, PPP1R9A, BMP6, ZNF418, MAP3K15, FCGR3B, KCNK7, CXCL12, TG, ZNF347, PRSS23, NPM2, SLC8A1, SERPINA1, DNAH11, GATA4, ADAMTS12, BANK1, C11orf42, ZEB2, TRIM29, WNT2, TRIM24, ANKRD31, SPOCK1, KDR, MUC4, CCDC144A, HHIPL1, SGPP2, ZNF610, NRIP3, GSTM3, PIK3AP1, B4GALT4, PLCB1, PDZD4, PRR5L, MIPOL1, CCDC169, KCNH2, SPMIP8, DOCK10, RAMP1, PLA2G4D, TP53TG3, PCDHGA12, ECEL1, DNAJC22, KLF17, CCND1, ANK1, SCN2B, NRXN2, CDH23, KIF6, TCIM, LRAT, SDK1, SERF1B, LMTK1, ZNF732, EXTL3, MTSS2, TGFBI, ZNF385B, CYP2E1, ZNF486, MAP2K6, ADGRA2, PDLIM3, BHLHE41, CLCNKB, PKIB, NPNT, NPW, LRRC8C, CLTRN, PSAPL1, CDK14, STING1, PAK3, GPR162, TDRD5, SUSD5, FRRS1L, IGF2, MYCN, MAP7D2, GFPT2, CHST13, ZDHHC2, ARFGEF3, PCSK9, FZD9, MAGI2, CSF3R, SCARA3, MEI1, ADARB2, DENND2A, GLYATL1, CCDC175, PLTP, EGR2, ZNF441, FFAR2, LHX5, ZNF433, TSPYL5, LAMA4, SLC16A14, CNTLN, IRAK1BP1, CAMK1, IGFBP2, ERVMER34-1, MME, CAMK1D, GYG2, PLAC8L1, CIMIP2C, KLK8, FSCN1, CFAP144, TBX1, COL1A2, TMEM255A, LIPK, GASK1A, CYP2R1, S100A8, ANKRD18A, CCN3, LTB, GNG11, CPA4, CLDN11, KSR2, IL13RA2, GNG4, MT3, MRGPRF, S100A7, ISM2, RGS11, NRTN, NOS2, OR2A7, SGIP1, ARHGAP28, MYEOV, LOXL2, MAMLD1, BOC, CACNB4, ZNF563, KCNH3, RUNDC3A, GAB2, COL4A3, DNER, NBPF8, ASAH2, ST6GALNAC5, CPED1, OGDHL, EMILIN2, LHFPL4, FAM149A, DPYSL4, NPFFR1, VTCN1, PLPBP, CCL4, ZNF471, SRGAP1, IMPG1, CST8, CERS6, KRT77, PTGS2, UCHL1, EGR3, TMEM45B, ADAMTS1, MAPK15, COL4A4, SEMA3E, PCDHA10, FNDC1, PLA2G4C, SVOPL, ZNF415, PTH1R, KDM7A, FST, ACKR3, PPP4R4, CTSC, HOXC12, ZNF730, RND2, ALX4, LRRCC1, ALPL, FAM240C, RAB38, MYO7B, GPER1, RNF144A, PCDHAC2, ART5, RAB11FIP1, TMEM64, IQCN, CCL4L2, GNG3, PLPP3, ZNF680, GABRP, PDLIM2, OR2W3, GPR17, PNMA8A, DIPK2A, ZNF879, ADAM12, ZSWIM5, EML5, HILPDA, KLHDC8A, ZFAND4, GNAI1, SLC6A17, COL26A1, PLIN2, SORBS3, GSDMC, GJD2, SLC27A2, ACY3, SARM1, HLA-DRA, MYOM1, RAB39B, TAC3, RGS7, PLAT, GGT5, CYP4F12, OLFML3, PLA2G4E, SLC28A3, MEF2C, CYSRT1, WLS, TUBB8B, INHA, S1PR1, MYL3, SLC16A2, GSTA4, FRAS1, LURAP1, CAPS, MAT1A, TRMT9B, SRGN, CPA5, FOXI3, PI3, NUDT18, SOX7, DSCAM, TIMP3, SLC22A31, MCEMP1, BEX4
Column: 41598_2024_76526_MOESM3_ESM.xlsx-CFNGvsWTNG-Differentially_expressed_genes

Genes (728): KCNJ6, MMP19, ZNF563, CTAGE4, GGT1, VGLL2, IGF2, OR2A7, ZNF682, OAS2, CYGB, ZNF665, DNER, B4GALT4, EML5, PLAT, TWIST1, PRSS23, CEMIP, AFF3, ZNF71, CST8, BEX4, LETM2, CYP2E1, EDN2, TMPRSS2, PDLIM2, RAB39B, KIF6, ERVMER34-1, DKK1, FAM167A, FOXQ1, SVOPL, PSD3, PIK3C2G, SLA, ICA1, MIPOL1, OLFML3, CCDC27, ADAM33, KIF12, COL22A1, ZNF732, LANCL3, CIB4, GPR162, MSX2, COL12A1, KCNF1, CRACDL, COMP, MAMLD1, OXTR, TMX4, KLHDC7A, IGFL1, SRGAP1, TAS2R5, SCARA3, COL4A3, GLDC, CDH23, PCDHB9, NRIP3, FOXI3, NKD2, LYPD2, SLPI, KSR2, MAN1A1, FRRS1L, TFPI2, PADI3, ZNF658, MAP3K15, PLPP3, RUMY2, GASK1A, PROM1, LPAR1, HEG1, DLG2, PCLO, SEMA3G, DIPK2A, MAT1A, KLHDC8A, MUC20, CPZ, GJD2, WLS, CD53, DTX4, CACNG6, CHRM1, LRRC8C, PTGS2, LHFPL4, TMEM117, DOCK10, TMEM255A, ZBP1, TSPAN5, GPRC5C, ACKR3, HHEX, SLC2A9, LRRC63, DNAH11, ABCC8, ARHGEF26, MXRA5, LGR6, ADAMTS15, PPP1R9A, LOXL2, MAGI2, SPOCK1, ADAMTS1, PTH1R, LCP1, A2ML1, P3H3, KRT77, ZDHHC19, PKHD1, BAG4, TGFBI, DNAJC22, SLC16A7, PLAC8L1, EMB, LAPTM5, BOC, HOXC12, SIX2, SLC12A8, ZNF772, AJAP1, PPBP, ALOX5AP, FFAR2, EMILIN2, NKX3-1, FGR, POU4F1, MAGEE1, RAET1E, ZNF418, ZNF471, CDCA2, PDZD2, FMO4, PRAG1, VWA5B1, BDKRB2, NFATC1, SERPINA1, PODXL2, ZNF385B, KCNK3, ABCC6, ZFP42, ZNF415, ESR2, ZNF69, PPP1R1B, RGS7, CTSC, SLC22A10, TSHZ3, DENND2A, SLC6A17, TNFSF10, TBX1, IRAK1BP1, MYOM1, ADGRB1, MAPK15, LAYN, CCDC175, LRRC4, DHRS9, ARL11, TMEM200A, SLC37A2, NACAD, SCEL, SPMIP8, RTL8B, NPNT, DACT1, GSR, CNTN5, EXTL3, GAB2, XG, WFDC3, ASAH2, CCL2, CLN8, OSBPL6, CPA5, REEP4, DPYSL3, EVA1A, LURAP1, PLEKHB1, SLC13A3, FOXP1, ZSWIM5, PRICKLE2, GPR17, PPP4R4, PIWIL4, GGT5, GSTA4, ST6GALNAC5, MEIS3, NIBAN1, PARM1, ZNF608, LMTK1, THY1, FRAS1, NFASC, WNT11, GNAI1, GNG4, SERF1B, ZNF730, SLC27A2, SEC14L4, PCDHGA12, UCHL1, SLC20A2, SYK, IFI44L, MMP17, TFF1, ADAMTS14, RFLNB, TRIM9, SARM1, ANKRD18A, SLC16A14, HEPHL1, TRIM58, COL5A3, NBPF8, CIMIP2C, S100P, S1PR1, BST1, DPP6, RAB11FIP1, AVPR1A, S100A8, BNIP5, PRIMA1, WNT5B, SLC7A8, HLA-DRA, IGSF11, GNG11, TRPV6, SORBS3, CXCL12, SLC47A2, CCRL2, SRMS, TMEM130, DUSP9, CDH2, PSAPL1, ZNF578, SERPINA10, BANK1, PLA2G2F, EGR2, TRIM29, RGS16, GPR55, MUC4, ARHGAP28, NRTN, TP53TG3, ZNF878, RAET1G, ZDHHC2, LEPROTL1, GINS4, TMEM178B, FST, TM2D2, NPFFR1, ZNF677, B4GALNT2, TBX3, CAMK1D, SGIP1, MYO5B, FCGR3B, FAM162B, MEF2C, MARK1, PDLIM3, ZFR2, SLC30A2, IDO1, NPW, FUZ, PINX1, STEAP3, FOXN3, PMEPA1, PLA2G4C, FNDC1, KLK7, ZNF334, NOS2, CLTRN, TUBB8B, CHI3L2, SLC39A2, ABO, GOLGA7B, LAMC3, PIR, LIPK, SHOX2, GCK, ANO2, ALOX5, KCNH3, TIMP3, COL1A2, ANK1, COL5A2, SLIT2, IGFBP2, DDIT4L, SP9, GYG2, GLI1, ZNF433, MAP2K6, PLAG1, INTS9, SLC7A2, INPP5D, CGNL1, ZNF443, ZNF610, BEND6, PCDHB8, KEL, ISM2, PNCK, PTX3, ZNF680, MT3, VDAC3, DIO2, MSRA, ZNF493, ART5, MYO7B, STPG4, GLYATL1, SCN2B, C11orf42, KCNG1, SCG3, PLCH1, PLA2G4E, MTSS2, KRT34, FAM149A, ARFGEF3, MRGPRF, ZNF582, ZNF347, GBP6, DAB2, TBC1D9, BMP2, CYP2C8, CA9, KDR, ALDH1A1, KLF17, SLC16A2, COL26A1, TNFRSF19, AIM2, RAMP1, WNT2, HLA-DPA1, KLF8, CYP2R1, CTAGE15, TMEM198, SLC1A1, KLHL29, NES, BEX2, GPM6A, PGBD5, ZDHHC11, CLU, SUSD2, PKIB, ALPL, TAC3, TDRD5, ATG9B, ZEB2, ZNF703, ANKRD31, GFPT2, PNMA8A, IP6K3, SFRP5, PALD1, GNG3, ADAMTS12, TRIM24, CYRIA, SLC7A11, HHIPL1, GPER1, ATP11C, FBN3, KLK8, PPP2R2B, HILPDA, SLC39A8, CNTLN, PRRX2, XKR6, RASAL1, ZNF85, GLOD5, ZNF467, FNDC5, CPED1, GSTM3, SLC8A1, NFE2, INTS6L, IMPG1, PLPBP, CCL4L2, IQCN, PTPRG, DAAM2, ZNF439, RGS11, KRT6A, PI3, INHA, MYCN, KCNK7, PDIA2, ZNF879, PLA2G4F, PCDHAC2, TSPYL5, FKBP7, SLC6A8, VSTM1, ADAM12, LIN28B, TNFSF18, FYB1, ZNF583, BDKRB1, IL2RG, SDK1, CAMK4, LGALS9B, LRRCC1, LY75, MARCO, LPL, CALHM5, PAK3, FBLL1, HSD17B2, GPR85, SLC28A3, KIF1A, OR2W3, TGFB2, IL36G, CHADL, ERLIN2, CDK14, ZSCAN18, ZNF442, SCN4B, TG, WNT16, MCF2L, EHF, ECEL1, CARMIL2, POMK, CERS6, DUSP8, NPM2, RP1L1, HLA-G, ATP8B3, DSCAM, NRXN2, SUSD5, ZFHX4, ACTC1, ZFP92, ME3, SGPP2, LARGE2, SELENOV, TMEM64, ZIK1, TMEM45B, PCDHGB3, LTB, CLCNKB, ATP7B, MMP2, CYP11A1, KDM7A, ZFAND4, SLC7A14, ADD2, CCL4, ADGRA2, GPRC5B, CLCN1, CLDN23, PPP1R1C, CFB, PRPH, CCDC169, SMPDL3A, CACNB4, ACSL5, CCND1, WNK3, HPDL, RND2, FSBP, PLCB1, ACSS1, DPYSL4, MMP28, PEG10, ADRA2A, FLI1, SERPINA5, LRIG1, ADARB2, EFNA5, CYSRT1, BMP4, EEIG2, MEI1, PLA2G4D, SEMA3D, CCDC144A, FBN2, VEPH1, KCNH2, RAB38, STXBP6, CFAP91, MESP2, SOX7, SLC47A1, IFITM1, CHST13, TREM1, PIK3AP1, PRR5L, FOXI1, OGDHL, MYEOV, WFDC13, CLCA2, DDHD2, SIGLEC6, ZNF253, FAM3B, EMP2, PCDHB7, MGAT3, CGREF1, MYPN, PDZD4, TCIM, AZGP1, FEZ1, JAG1, PCDHB5, KL, GABRP, CFAP144, DCHS1, NMU, STING1, SHOX, TSPAN12, COL4A4, PTPRN2, ZNF135, PLIN2, EGR3, ZNF441, FOXA3, MYL3, ZNF44, MME, PGF, APOD, APCDD1, ZNF486, SEMA3E, KRABD1, FZD9, PCSK9, ZFP28, MACROD2, NECTIN3, SERP2, ADAM28, TRMT9B, LRAT, SLC9A2, GPR78, MRGPRX2, BHLHE41, FUT9, NUDT18, SRGN, RARRES1, IL13RA2, VTCN1, ZNF704, DPEP2, WNT5A, EFR3B, FGFR1, ZNF883, RUNDC3A, CES4A, ALX4, AMDHD1, CYP4F12, MAK16, BMP6, ASB18, SEMA5B, LAMA4, TMPRSS11E, FLT4, ENTREP2, CAPS, PCDHA10, PLEKHH2, FSCN1, PCDHB16, SLC22A31, CAMK1, AARD, ZNF66, POU5F1, HAS3, MTMR7, POFUT3, MCEMP1, GSDMC, ZNF43, GTF2E2, NKX2-6, FAM174B, ACY3, PTGS1, ZNF90, KCNMB4, MMP16, HMCN1, GALNT11, THEMIS2, CPA4, SERPINB9, SRPX2, TMTC2, EVA1C, FDFT1, PRDX2, RNF144A, MEST, LHX5, ZNF470, GATA4, PLTP, SLC2A5, PDIA4, CLDN11, GNAO1, TMC3, TNFSF13, SMAD6, CA12, MAP7D2, S100A7, DAW1, STK26, AKR1B15, PLA2G4A, KRT14, CSF3R
Column: 41598_2024_76526_MOESM3_ESM.xlsx-CFNGvsWTNG-Unnamed_18

Genes (646): EFNA5, TNFSF18, DAW1, RAB6B, ZNF43, FAM149A, SDK1, HTRA4, ZNF563, PPP1R9A, SUSD5, FOXF2, MAN1A1, CAMK1D, TFPI2, MFHAS1, CNTLN, SPOCK1, CFAP144, HHIPL1, LRRCC1, SHOX2, ATP8B3, OXTR, SMARCD3, MSRA, PRRX2, CDCA2, ZNF878, NFATC1, KLF8, MAGEE1, LGR6, ICA1, EMP2, TUBB8B, CEBPA, NKD2, P3H3, TMEM178B, POMK, FOXQ1, ONECUT2, EVA1C, ZNF772, ACTC1, ATRNL1, PI3, PLEKHB1, GSR, NRG1, OTULINL, KCNH2, RUMY2, BST1, SLC28A3, SOX18, TTLL7, SLC27A2, KRT77, FUT9, TAC3, LRIG1, SLC12A8, GPR160, MEST, CA13, HOOK3, MMP16, ABO, PCDHGA6, TDRD5, ERVMER34-1, MAP7D2, ZNF682, MCPH1, SIX3, GJD2, GPR162, PLA2G4F, GPR17, NMUR1, SRGN, ACSL6, SCEL, COL26A1, EMB, NPM2, ZNF610, PTPRG, TRIM9, ZNF730, RFLNB, GINS4, CA9, DMBX1, GLDC, PTGS1, ZNF593OS, ABCC8, MGAT3, CCND1, ARHGEF10, PLPP3, CARMIL2, GSDMC, OVGP1, ANO2, ZNF69, NMU, C8orf48, SORBS3, ST6GALNAC5, FEZ1, PNCK, TRIM58, CCRL2, CHST13, OLFML3, PODXL2, PCDHA10, BDKRB2, FAM174B, CPZ, PPP1R1B, MACROD2, PTH1R, GBP6, GRAMD2A, DNAH11, SYK, PAK3, AP3M2, TCIM, VGLL2, RDH16, TSPAN5, UCN, TMEM45B, PLAT, SLC2A5, LIPK, MYL3, GNG11, PKHD1, IFITM1, PGF, POM121L2, INTS9, CNOT7, PPP2CB, ZNF578, KDM7A, ZNF658, IP6K3, ALX4, IL7R, FYB1, ZNF334, ZNF703, PRSS23, PIK3AP1, CALHM5, MMP19, SLC7A11, NSD3, ZFP92, KRT3, KCTD9, ZNF425, ALPP, VAMP5, ZNF582, RGS11, GPR4, TGFBR3L, TIMP3, NES, UPK2, ZNF418, NAV3, FOXN3, HS3ST5, IL31RA, IDO1, CYRIA, KCNG1, ZNF470, WNT5B, PSG6, CFB, SUGCT, RAET1G, FAM167A, FSBP, SLIT3, SH3GL3, CAPS, PNMA8A, PCDHGB3, ACSS1, FUZ, S100A12, SLC7A2, FBLL1, CLTRN, SCN4B, SMIM17, SERP2, ARFGEF3, PDZD4, HOXA13, PCDHGA7, AVPR1A, ZNF85, ALDOC, DPYSL4, WNK3, EEIG2, ZNF347, CYP26C1, LCP1, DHRS9, INTS10, PLA2G4D, TMEM117, SIX2, AMDHD1, PCSK9, MTMR9, PGBD5, KRT14, TMX4, RAB38, PDLIM2, CCBE1, APOD, CPA5, PRR5L, ALDH1A1, ZNF704, ASB18, RARRES1, SLC7A14, FOXP1, GGT1, KLHL31, CDK14, DIPK2A, EMILIN2, PCDHGA12, DCTN6, CLCA2, TFF1, SLC37A2, OSR1, POU4F1, MTMR7, SGIP1, ASB2, CPA4, MICU3, ADARB2, KCNQ1, STEAP3, HSD17B2, CAMK1, MAGI2, CGREF1, CRACDL, NOS2, HAS3, FZD9, RAET1E, POFUT3, MOCS1, SLC16A10, CRCT1, ZNF467, KCNK3, ZEB2, MARK1, DTX4, TP53TG3, RASL10B, SEMA3D, AFF3, CLDN11, DDHD2, PKIB, PALD1, TBC1D9, PDIA2, FBN3, ANK1, TRMT9B, RAB30, WSCD1, ZNF665, ACY3, PSD3, PPP2R2B, TMPRSS2, SEC14L4, SLC16A7, PCP4L1, TRIM29, VPS37A, SEMA3B, NKX3-1, ZNF732, KLK8, TREM1, CA12, LRRC8C, EIF4E3, SLC7A8, SLC6A8, NBPF8, GNA14, ZBTB32, ZFP28, DPP6, ZSWIM5, TGFBI, TMTC2, NIBAN1, PRDX2, PHF21B, EDN2, MYO5B, VEPH1, HLA-DMA, MYO7B, S100P, IGFL1, GPM6A, CYP24A1, PTPRN2, MARCHF4, MARCO, PLAG1, MAP3K15, FRRS1L, WNT6, PMEPA1, SP9, KL, GSTA4, FNDC1, ZNF90, BIRC7, PROM1, TRIM22, GSTM3, MCF2L, DUSP4, ZNF442, GABRP, SLPI, EVA1A, STING1, LHFPL4, ME3, GASK1A, TGFB2, TMEM200A, DRC1, KCNJ6, LAMC3, GAB2, LRRC36, AKR1B15, TNFSF10, GNG4, PLEKHH2, KAT6A, FOXI3, ZNF680, PCDH12, STXBP6, NRIP3, SERPINA4, KRABD1, LANCL3, ZNF71, CLIC6, CACNG6, ZNF486, NUDT18, PPP1R36, PLPBP, PRCD, ACSL5, SLA, FGR, SLC47A1, SIRPA, PRIMA1, CCL2, ADAMTS14, CSF3R, IGSF11, SLC39A2, ZNF608, GATA4, CLN8, TSPAN12, CERS6, HS3ST6, ZIK1, TRPV6, DISP3, SVOPL, CSF2, ARHGEF26, OR2W3, CPQ, AMY2B, PLCH1, ZNF471, PDIA4, SUSD2, TRIM35, COL22A1, ZNF253, ADAM28, IL2RG, ZNF443, LIN28B, ENTREP2, KCNMB4, MT3, CCDC144A, KCNK7, MAK16, TFF2, CNTN5, KCNH3, THBS1, GYG2, MYEOV, PCLO, MYPN, HSPA6, LETM2, CPLX1, ZNF879, H2AC13, NPNT, SELPLG, INTS6L, GPRC5B, AGPAT5, CYP2R1, DPEP2, ATP11C, PINX1, CIMIP2C, RP1L1, MAT1A, KLK7, TSHZ3, PTGIR, PDZD2, DOCK5, PIK3C2G, AJAP1, RTN4RL1, MMP2, THY1, GTF2E2, ERLIN2, ZNF415, UGT3A2, HPDL, MAPK15, ASIC3, PPP1R16B, KIF1A, HMBOX1, XKR6, WNT11, PLTP, AIM2, KLHDC7A, GOLGA7, PLAC9, ADD2, LAMA4, SLC13A3, NECTIN3, POU5F1, NTSR1, DAAM2, CDH2, TMEM198, S100A8, BMP2, GPR55, ZNF135, RPH3AL, ZFAND4, PCDHB5, AARD, KRT5, PRAG1, NFASC, ESCO2, SLC6A17, ADAMTS12, FLT4, ZDHHC2, DKK1, A2ML1, VSTM1, PIWIL4, TSPYL5, CXCL12, PCDHB8, SLC16A2, PCSK5, ART5, CYGB, OSBPL6, SERPINA1, TNFSF13, BMP6, MXRA5, GDNF, WFDC3, BEX2, ROR2, COL9A3, MMP28, CTSC, DPYSL3, IGFBP2, FRAS1, LPAR1, SOX7, ZNF433, AKAP6, ALOX5AP, CDK5R2, STPG4, KLF2, COL12A1, NPFFR1, PPP1R1C, ADAM12, CHI3L2, MMP17, ANKRD1, LY75, HMCN1, PLA2G4A, DRD2, TBX3, CST8, KRT34, BMP4, ZNF439, PGLYRP3, PTX3, FBN2, PLCB1, SLC22A11, COL1A2, MCEMP1, TMEM64, FCGR3B, DAB2, SLC20A2, SCN2B, LRRC4, NFE2, STK26, DMD, RNF122, NID2, GNAI1, S100A7, B4GALNT2, ZNF583, LEPROTL1, MUC4, MYO5A, PTGS2, ARL11, DOCK10, ADAMTS1, CEMIP, KCNN3, GNAO1, SLC9A3, PCDHGA4, MAMDC2, EGR2, DENND2A, COL5A2, IRAK1BP1, S100A9, ZNF677, FST, BEX4, ZNF493, GPRC5C, LAYN, MIPOL1, RAB11FIP1, PPP4R4, WNT5A, FOXA3, CES4A, HLA-DPA1, SLC22A10, FAM3B, ZSCAN18, STX11, INHA, VTCN1, SLC9A2, GGT5, DUSP8, OGDHL, VDAC3, BAG4, SERPINA5, CYP2C8, CD200, CISH, CCN2, MALL, CLDN23, TMEM130, MSX2, TWIST1, NKX2-6, GRIK1, ZFP42, PIK3R5, BNIP5, HLA-G, DNAJC22, NOTCH2
Column: 41598_2024_76526_MOESM3_ESM.xlsx-CFHGvsWTHG-Differentially_expressed_genes

Genes (645): XKR6, ANO2, GPR17, DISP3, MARK1, DPP6, CD200, GBP6, PALD1, CGREF1, FAM149A, ART5, PLTP, MYPN, CAMK1, DNAJC22, ZNF879, LRRC8C, PRIMA1, TP53TG3, GABRP, PCDHGA7, ZBTB32, SLIT3, PPP1R1C, SCN4B, SIX3, GSTA4, ZNF334, WNT6, IL7R, ZFP42, LIPK, NAV3, MTMR7, MMP19, SVOPL, TAC3, SLC2A5, CST8, KDM7A, S100A9, ZNF608, OSBPL6, HS3ST5, CNOT7, PCDHGA6, PRAG1, PKHD1, PPP1R36, COL22A1, ZNF69, MARCO, KRABD1, HSPA6, PPP1R1B, SOX7, ZSCAN18, CDCA2, SH3GL3, KRT14, ZNF703, INHA, TNFSF10, MAT1A, GGT1, SYK, BIRC7, ADAM12, DRD2, GPR55, CDK14, CERS6, MAN1A1, CYGB, AIM2, VSTM1, TMEM198, IGSF11, PLAT, GDNF, TNFSF18, ATP8B3, PTH1R, POFUT3, GPR162, EEIG2, CCDC144A, FST, MFHAS1, AKR1B15, PPP1R9A, PODXL2, ST6GALNAC5, LAMC3, KLF2, TMTC2, PNCK, DDHD2, SLPI, KCTD9, ZDHHC2, SPOCK1, PLEKHB1, CISH, CRACDL, PGBD5, TRMT9B, STING1, PCDH12, SUSD2, TMEM178B, ZNF425, SIRPA, FNDC1, ZNF493, DENND2A, SLC16A7, TSHZ3, ERVMER34-1, POMK, CFAP144, CRCT1, KCNG1, BAG4, NTSR1, MAK16, PLAG1, PIWIL4, DAAM2, ESCO2, PDLIM2, DNAH11, INTS10, MAPK15, ZNF682, IL2RG, NFE2, TFF1, FEZ1, CFB, ALX4, LCP1, SLC7A2, FAM167A, DPEP2, TCIM, GPRC5C, GRAMD2A, TMX4, PGF, SLA, ZNF677, CPZ, PIK3R5, CEBPA, TMEM45B, KRT3, TSPAN12, ZNF704, EDN2, VAMP5, CIMIP2C, CPA4, GINS4, WNK3, GPRC5B, IRAK1BP1, ARL11, CNTN5, KLF8, EVA1A, ZNF470, ZFAND4, MTMR9, VEPH1, ZEB2, FOXP1, ZNF471, CYRIA, CCND1, THBS1, AVPR1A, CCBE1, VGLL2, CA13, TRIM9, LEPROTL1, UPK2, CCRL2, CACNG6, TMEM200A, ZNF578, TMEM64, PLEKHH2, PRR5L, TWIST1, MSRA, NRIP3, AGPAT5, ADARB2, TMEM130, GSDMC, CES4A, HLA-DMA, FYB1, TNFSF13, NOTCH2, ICA1, LAYN, ABCC8, FAM3B, SEMA3D, LRRCC1, PKIB, SLC7A8, HYDIN, MMP28, MAGI2, BDKRB2, CEMIP, ZNF665, GNG11, AP3M2, CYP2C8, SLC6A17, COL12A1, UGT3A2, PI3, CLCA2, TGFB2, FOXA3, ABO, KCNK7, PTGS1, OTULINL, LIN28B, MACROD2, PTGS2, SUSD5, SLC12A8, GNAO1, DUSP8, CCL2, ASB18, EIF4E3, ANK1, CSF2, POU4F1, OR2W3, DCTN6, PLPBP, GATA4, TIMP3, COL5A2, INTS9, TBC1D9, PCP4L1, CA9, ZIK1, PTPRG, OGDHL, PRCD, HLA-DPA1, SOX18, TGFBI, GRIK1, DAW1, SERPINA4, UCN, CDH2, GSR, TRIM58, ADAM28, KCNMB4, WNT5A, ZNF253, ASB2, SLC39A2, IL31RA, PGLYRP3, MAGEE1, HOXA13, PHF21B, MXRA5, RNF122, PPP4R4, COL26A1, NKX2-6, MYO5B, WNT5B, HS3ST6, TRIM29, HMCN1, LY75, VDAC3, OSR1, DRC1, KLK8, AKAP6, ZNF135, ATP11C, ACY3, GJD2, HMBOX1, ZNF467, PRDX2, BMP6, C8orf48, SLC22A10, NUDT18, ZNF583, APOD, GPR4, FOXF2, FZD9, OXTR, MOCS1, PCLO, MICU3, DOCK5, GSTM3, ZNF582, CHST13, MMP17, MMP2, POM121L2, RUMY2, ZFP92, WNT11, GAB2, ZSWIM5, FUT9, LHFPL4, CPA5, SUGCT, SERPINA5, ARFGEF3, LGR6, GNG4, S100A7, LRIG1, SLC7A14, ADAMTS1, ERLIN2, PLCH1, DHRS9, NFATC1, P3H3, SLC37A2, RFLNB, EMB, RGS11, PCDHGA12, ADAMTS14, LRRC4, ZNF878, TRPV6, DPYSL3, ZNF772, ATRNL1, NSD3, COL1A2, SDK1, CSF3R, ZNF347, FLT4, LETM2, FUZ, ACSL6, RAB6B, HTRA4, SLC22A11, PDZD4, GOLGA7, AMY2B, CXCL12, PPP2CB, PCDHB5, ROR2, TUBB8B, FBN3, EGR2, DKK1, PRRX2, SLC27A2, NMU, RAB30, PCDHGB3, GLDC, DMD, ENTREP2, ZNF563, ADD2, ANKRD1, H2AC13, FRRS1L, SORBS3, ALOX5AP, ZNF71, CTSC, TTLL7, BNIP5, CYP2R1, SMIM17, DPYSL4, HHIPL1, MYO5A, VPS37A, AFF3, KCNN3, PLA2G4F, FOXN3, SERPINA1, CPLX1, LANCL3, PCSK9, MAP3K15, OLFML3, RPH3AL, MIPOL1, TMEM117, PAK3, DMBX1, TSPAN5, STK26, GYG2, CLDN23, TMPRSS2, GGT5, S100P, CLN8, IGFL1, MALL, SHOX2, ZNF610, AJAP1, PLPP3, FCGR3B, ACSL5, CLTRN, FSBP, ZNF732, TRIM35, SMARCD3, PDZD2, IGFBP2, WFDC3, DOCK10, ZNF90, PPP1R16B, RARRES1, KCNH3, TFPI2, SEC14L4, FRAS1, B4GALNT2, NRG1, CLIC6, PIK3AP1, PRSS23, DAB2, KCNH2, ZNF43, ARHGEF10, RDH16, KAT6A, CYP26C1, FBLL1, ZNF486, MCEMP1, CYP24A1, CAPS, RP1L1, CALHM5, STX11, MUC4, NKD2, ALDH1A1, KLHL31, ME3, LAMA4, MGAT3, PDIA2, SLC13A3, MMP16, MAP7D2, NBPF8, OVGP1, ARHGEF26, ASIC3, NID2, NMUR1, HLA-G, PTX3, RASL10B, SCEL, MEST, PLCB1, IP6K3, RAB38, PROM1, SLC16A10, ZNF418, KRT77, MCPH1, KCNJ6, FOXI3, BEX4, ONECUT2, HPDL, STXBP6, SELPLG, GASK1A, SP9, MYL3, ZNF680, STPG4, GPM6A, EMP2, PTGIR, MAMDC2, KRT34, CCN2, ZNF442, CAMK1D, PPP2R2B, SERP2, HSD17B2, KCNK3, ALPP, PCDHGA4, SLC47A1, ZNF415, THY1, KCNQ1, TSPYL5, NFASC, SLC28A3, BMP4, TREM1, EMILIN2, EVA1C, MCF2L, HOOK3, ACSS1, GNAI1, FAM174B, NES, IDO1, TBX3, PNMA8A, EFNA5, ZNF730, MSX2, SRGN, BEX2, ZNF433, FGR, SLC9A3, COL9A3, PLAC9, SEMA3B, ZNF658, PINX1, NPFFR1, A2ML1, SIX2, PTPRN2, STEAP3, CLDN11, NECTIN3, PCSK5, BMP2, KL, CA12, GTF2E2, TFF2, NKX3-1, PLA2G4A, RAET1G, SLC6A8, CARMIL2, PLA2G4D, SGIP1, PIK3C2G, HAS3, VTCN1, AMDHD1, LRRC36, PMEPA1, ADAMTS12, ALDOC, ZFP28, KIF1A, MYO7B, SLC20A2, SCN2B, PDIA4, DIPK2A, ZNF443, KLK7, DTX4, S100A12, KLHDC7A, NOS2, ACTC1, SLC16A2, TRIM22, PCDHB8, DUSP4, BST1, FBN2, CPQ, CNTLN, MT3, RAB11FIP1, MYEOV, INTS6L, WSCD1, SLC7A11, LPAR1, S100A8, FOXQ1, PSD3, SLC9A2, ZNF439, AARD, CHI3L2, TGFBR3L, PCDHA10, CDK5R2, RAET1E, RTN4RL1, GNA14, ZNF85, PSG6, NPM2, IFITM1, KRT5, TDRD5, NPNT, NIBAN1, POU5F1, GPR160
Column: 41598_2024_76526_MOESM3_ESM.xlsx-CFHGvsWTHG-Unnamed_17

Paper: PMC11500396
